Paper: PMC8762878
Source: Rummagene, which extracts columns of genes from supplementary tables. Genes are given as human symbols even where the study used another organism, and not in the table's order.

Column: 13059_2021_2596_MOESM1_ESM.docx-11-Protein
Caption: Blood-based DNA methylation and general cognitive ability (g) were assessed concurrently in 9**1**  Additional file 1: Supplementary Tables 1-13. Table S1: Generation Scotland cohort summary. Table S2: Mean variance accounted for by the effects of DNA methylation (DNAm) and genome-wide DNA single nucleotide polymorphisms (GWAS) alone, DNAm data conditioned on GWAS data (DNAmAdjGWAS), and the additive effects of DNAm and GWAS data for six cognitive traits. Table S3: Comparison of epigenetic variance components estimates between BayesR+ and a linear mixed model approach, OSCA. Table S4: Contribution of mixtures with small, medium, and large effect sizes (variances of 0.01%, 0.1%, and 1%, respectively) to the mean variance accounted for by the effects of DNA methylation (DNAm) for the cognitive traits. Table S5: List of blood-based CpG sites that are with strong evidence (Group PIP>0.95) for association with general cognitive function in Generation Scotland. PIP: Posterior Inclusion Probability. Table S6: Epigenome-wide association study (EWAS) catalog lookup of three CpGs with strong (Group PIP>0.95) associations with general cognitive ability. Table S7: Lookup of CpGs associated with cognitive abilities and Alzheimer’s disease. Table S8: LBC1921 and LBC1936 Cohort Summaries. Table S9: Correlations between measured white blood cell counts and cognitive EpiScore in LBC1921 and LBC1936. Table S10: Age- and sex-adjusted linear regression associations between the cognitive g Epigenetic Score (EpiScore) and measured g score and traits associated with cognitive ageing and dementia (outcomes) in the Lothian Birth Cohorts 1936 and 1921. Table S11: Multiple regression output from a saturated model comprised of measured g (outcome) age, sex, 10 health and lifestyle traits, and the EpiScore for general cognitive function (predictors). Table S12: Age- and sex-adjusted linear regression associations between 70 inflammation-related and 90 neurology related proteins (outcomes) with the cognitive g Epigenetic Score (EpiScore) and measured cognitive ability in the Lothian Birth Cohort 1936. Table S13: Age at MRI scan- and sex-adjusted linear regression associations between the Epigenetic g Score (EpiScore) and measured g score and traits associated with global neuroimaging outcomes in the Lothian Birth Cohorts 1936
Genes (106): DRAXIN OSM STAMBP CD5 LAYN TUBGCP5 CXCL8 ROBO2 CD200R1 HGF IL18 NCAN CRTAM SLAMF1 NTRK3 CXCL11 CPA2 CD40 ADA SPOCK1 LTA NAAA SIRT2 ACVRL1 VWC2 CCL28 TNFSF11 CCL4 NTRK2 CXCL5 FLRT2 CXCL6 PLXNB1 TNFRSF21 CDH3 TMPRSS5 LXN RSPO1 KYNU CCL19 TNFSF12 MANF CLEC10A NBL1 EZR IL7 NMNAT1 CCL23 CDCP1 KITLG AXIN1 DNER SULT1A1 CD200 SCARA5 LAT CCL11 UNC5C EPHB6 CD38 SCARF2 DDR1 WFIKKN1 CADM3 TNFSF14 GDNF SMPD1 CTSC TNFRSF12A IL10 EDA2R CLEC1B SCARB2 CTSS EFNA4 MDGA1 CCL20 PVR IL6 RGMB VEGFA PRTG RGMA CD6 CPM TNFRSF9 CCL3 CCL25 CNTN5 MSR1 SIGLEC1 CDH6 CX3CL1 CST5 GZMA SMOC2 MATN3 CXCL10 TNFSF10 CXCL9 CD244 BCAN TNFRSF11B NRP2 CXCL1 PLXNB3
